Paper: PMC6054593
Gene lists read by software from the paper's tables and supplementary files (Rummagene). Names were converted to human gene symbols, whatever the organism studied; row order is not kept.

Column: mmc6.xlsx-Dataset_A-Gene_Symbol
Caption: S1A,B,C. DMRs-associated genes were further identified and segregated into hypo- and hyper-methylated genes categories (**Dataset S2**)  Dataset S2DMR related genes between miPSCs vs. miPS-LLCcm cells (A; Hypomethylated genes, B; Hypermethylated genes, C; Nominated KEGG pathways)
Genes (356): ABCA13, ABCC9, ABLIM2, ADAMTSL4, ADAMTSL5, ADCY9, ADGRB3, ADGRL2, AGBL4, AHDC1, ANK1, ANKS6, APC2, ARHGAP22, ARHGEF10L, ARHGEF17, ARID1B, ASIC4, ATG2A, ATN1, ATP1A3, ATP6V0A1, B3GNT7, BCAR3, BCL11B, BCL2L10, BEND3, BOLL, BSN, CA3, CABP1, CACNA1G, CACNA2D2, CACNA2D4, CAMK2B, CAMKK2, CAMTA1, CAPN5, CASKIN1, CBFA2T3, CCER2, CCND3, CD22, CDC42BPB, CDH23, CDH4, CDK15, CEBPE, CELF5, CELF6, CELSR2, CGREF1, CHD1L, CHST8, CILP2, CKM, CLGN, CNMD, COL18A1, COL25A1, COL4A1, COL4A2, COL4A3, CORO2A, CPQ, CPSF4L, CRYBG2, CSF2RA, CSNK1G2, CTIF, CTNND2, CUL7, CUX2, CYTH2, DACT1, DAGLA, DBX1, DDX54, DENND1C, DES, DIDO1, DIRAS1, DLC1, DNAH8, DNER, DOK3, DTX1, DUOXA2, DUSP15, ELFN1, EPAS1, EPHA2, EPHB2, ERBB4, ERG, ESPNL, ESRRB, EVI5L, FARSA, FBXO31, FBXO46, FBXO6, FCSK, FDXR, FGFR2, FILIP1, FIZ1, FOXJ1, FOXM1, FUT4, GALP, GAREM2, GAS2L1, GPA33, GRIP1, GRM5, GTF2I, HCRTR1, HDAC1, HDAC5, HDAC9, HOXD12, HOXD3, HPS4, IHH, IRF8, ITGA11, ITGB4, ITGB6, KANK2, KAZN, KCNJ6, KCNK4, KDF1, KDM2B, KDM6B, KIF26A, KIF26B, KIFC1, KIRREL1, KL, KLF3, KLF4, KLHL26, KRT18, KRTDAP, LCTL, LEP, LIMD1, LLGL2, LOXHD1, LRIG3, LRIT3, LRP1B, LRRC10B, LRRFIP1, LRRN2, LRSAM1, LRTM2, LTBP4, LVRN, LYPD3, LYST, MACROD2, MAML1, MAML3, MAP3K6, MAPT, MED24, MEMO1, MGAT4B, MISP, MLLT6, MON1B, MPP2, MTCL1, MYO18A, MYO7A, MYOD1, NAIF1, NCOR2, NDST1, NECAB2, NECTIN1, NFKBIB, NGFR, NKAIN3, NKX6-3, NLGN2, NLK, NOL4L, NPEPL1, NPHP4, NPR1, NR1H2, NR2E3, NR4A1, NSF, NTN1, NTNG1, NUAK2, NUDT12, NYNRIN, OSBP2, P2RX4, P2RY2, P4HTM, PANX2, PAQR8, PAX2, PCCA, PCYT2, PDE1C, PDGFA, PDLIM1, PDX1, PER3, PHLPP1, PIAS4, PIK3R5, PKHD1, PKP3, PLCD1, PLCD3, PLCG2, PLCH2, PLPPR3, PNPLA2, POPDC2, POU2F2, POU6F1, PPP1R13L, PRKCE, PRR5, PRSS56, PSKH1, PTBP1, PTCH1, PTGES, PTK7, PTPN20, PTPRF, PTRHD1, PXN, QPRT, RAB11FIP3, RAB37, RAB3A, RAPGEF3, RASEF, RBFOX3, RBPMS, RGS20, RGS3, RGS7, RHOF, RLIM, RNF112, ROR2, RYR1, SALL4, SCAP, SDC4, SDK2, SERGEF, SETD1B, SEZ6L, SGCZ, SH2D4A, SHANK1, SHANK2, SHROOM3, SIK1, SIPA1L3, SLC15A3, SLC24A1, SLC26A9, SLC29A4, SLC39A11, SLC45A4, SLC4A1, SLC4A3, SLC4A8, SMAD6, SMOC1, SMPD3, SNRNP70, SNX18, SOAT2, SOHLH2, SPATA20, SPEG, SPEN, SPIRE2, SPTB, SRSF4, SSC4D, ST3GAL2, STAM, STAP2, STPG3, STRA6, SULT2B1, SYNPO2, SZRD1, TAFA4, TAP1, TBKBP1, TBX5, TCF4, TCF7, TCP11, TEKT2, TFEB, THBS4, TIPE2, TJAP1, TJP3, TLE2, TMEM119, TMEM45B, TMPRSS15, TNFRSF13B, TNRC18, TNS1, TNS2, TRAF3, TRIM46, TRIM47, TRIM71, TRIOBP, TSHZ3, TTC28, TTPAL, UCK2, ULK3, UNC13D, UNC5A, UNC5B, USHBP1, USP29, UST, VASH2, VAV2, VRTN, VSX2, VWF, WDR90, WIPI1, WNT11, WWOX, YIPF1, ZBTB4, ZDHHC19, ZFHX2, ZNF628

Column: mmc6.xlsx-Dataset_B-Gene_Symbol
Genes (6): GPC1, IRF2BP2, LMNA, MAZ, REPIN1, RNF10

Column: mmc7.xlsx-Dataset_A-Gene_Symbol
Caption: genes were further identified and segregated into hypo- and hyper-methylated genes categories (Dataset S2A,B, **S3**)  Dataset S3DMR related genes between miPSCs vs. Ptdc cells (A; Hypomethylated genes, B; Hypermethylated genes, C; Nominated KEGG pathways)
Genes (249): ABO, ACVR2B, ADAM33, ADAMTS2, ADAMTSL4, ADCY4, AGMAT, AIFM3, AKAP8L, ALPG, AMER2, APOBEC1, ARHGAP22, ARHGAP27, ARHGAP31, ARHGEF10, ARHGEF10L, ASTN2, ATP2A3, ATP6V0A1, ATXN1, BCAR3, BOLL, BSN, CACNA1G, CACNA1S, CACNB2, CALB2, CAMK2B, CCDC126, CCDC185, CCER2, CD5, CDH23, CEBPE, CELF5, CELSR1, CES4A, CGNL1, CHD1L, CHRM4, CIDEC, CNBD2, CNIH3, CNMD, COL26A1, COL4A3, COL8A2, CPSF4, CSF2RA, CTIF, CUX2, CXCR5, DACT1, DAZL, DENND3, DIDO1, DIPK1C, DIRAS1, DNER, DOK3, DPCD, DPYSL4, DRAXIN, DUOX1, ECE1, EFL1, ELFN2, EPHA8, ERG, ESPNL, ESRRB, EVPL, F2R, FBXO31, FBXO41, FBXO6, FBXW4, FCSK, FDXR, FFAR1, FFAR2, FGF1, FKBP6, FNBP1, FOXA3, FOXM1, FOXN3, FZR1, GALM, GALP, GAPVD1, GGT5, GNAS, GPC5, GPM6A, GRIK3, GTF2IRD2, HDAC5, HEYL, HIF3A, HKDC1, HNF1A, HOXA3, HPS1, HSPG2, IGFBP3, IRX4, ITGA2B, JPH3, KANK2, KCNE5, KCNJ6, KDM2B, KHDRBS2, KIF26A, KL, KLF4, KLHDC7A, KLHDC8B, KLK5, KY, LCA5L, LCN2, LNPEP, LRRC10B, LRRC7, MAEL, MAGEL2, MAP1B, MAP3K9, MAST4, ME3, MFHAS1, MGAM, MISP, MMP15, MMRN2, MPP2, MPZL1, MYO18A, MYO1D, MYOD1, NACAD, NAIF1, NECAB2, NEDD4L, NFIX, NFKBIB, NGFR, NHSL1, NIPAL3, NOTCH3, NPAS1, NPEPL1, NPFFR1, NPHP4, NRAP, NRG2, NSF, NUAK2, NUDT12, OSBPL7, OTOP2, P2RX4, PADI3, PADI4, PALM, PAPPA2, PAQR8, PCDHGA1, PCDHGA2, PCDHGA3, PCDHGA4, PCDHGB1, PDE1C, PDLIM1, PGM5, PHACTR1, PHC2, PIEZO1, PLCH2, PLCL1, PLD2, PNOC, POLDIP3, PPARD, PPL, PPP1R13L, PPP1R37, PRDM16, PTPN20, PYGL, RAPGEF3, REM1, RIMBP2, RNF216, ROBO3, RPS6KL1, RSRC1, RXFP2, SCLY, SDK2, SEC16B, SEMA5B, SGMS1, SHANK1, SHANK2, SHROOM3, SLC12A9, SLC26A9, SLC39A13, SNX21, SOAT2, SOCS5, SOX2, SP7, SPOCK1, SPRED2, SSC4D, STOX2, STPG3, STRA6, SULT2B1, SYCP3, SYN1, SYNE2, SYNPO, TAFA1, TBC1D30, TENM2, THSD1, TJP3, TMEM233, TOX2, TRAPPC9, TRIM32, TRIM47, TTC28, UBE2U, UNC5A, USP29, VRTN, VSX2, VWF, WBP1L, YWHAG, ZBTB17, ZBTB4

Column: mmc7.xlsx-Dataset_B-Gene_Symbol
Genes (14): ACTB, BTG1, CLDN3, CLDN7, DDAH2, EEFSEC, GRHL2, JUNB, MAZ, MGAT4B, PCBP1, SERBP1, TMEM238, TMSB10

Column: mmc8.xlsx-Dataset_A-Gene_Symbol
Caption: were further identified and segregated into hypo- and hyper-methylated genes categories (Dataset S2A,B, S3A,B, **S4**)  Dataset S4DMR related genes between miPSCs vs. LMN cells (A; Hypomethylated genes, B; Hypermethylated genes, C; Nominated KEGG pathways)
Genes (507): ABTB1, ACVR2B, ADAMTS2, ADAMTS7, ADAMTSL4, ADAMTSL5, ADCK2, ADGRB3, AFMID, AIFM3, AIG1, AK7, ALDH4A1, AMER2, AMHR2, AMN, ANGPT2, ANK1, ANKRD13B, APOBEC1, ARHGAP22, ARHGAP26, ARHGAP27, ARHGAP31, ARHGEF10L, ARHGEF40, ARID1B, ARPP21, ARSG, ASB18, ATP13A2, ATP1A3, ATP6V0A1, B3GALT5, BACH2, BAHCC1, BCAR3, BCL2L10, BEST3, BFSP2, BICRA, BOLL, BSN, CACNA1G, CACNB2, CADM3, CALB2, CALN1, CAMKK2, CAMKMT, CAMTA1, CAPN12, CARMIL2, CASKIN2, CCDC110, CCDC180, CCDC185, CCDC85C, CCER1, CD5, CD8A, CDA, CDH13, CDH6, CDK19, CDYL2, CEBPE, CELF4, CELF5, CELSR1, CELSR2, CES4A, CHD1L, CHRM4, CHRNA10, CLIP1, CLYBL, CMIP, CNBD2, CNIH3, CNMD, CNRIP1, COL13A1, COL16A1, COL1A1, COL8A2, CPSF4L, CREB3L1, CRYAB, CSF2RA, CTIF, CUL7, CUX2, CXCR5, DAB2IP, DACT1, DAZL, DDA1, DDO, DDX54, DENND3, DES, DHRS7B, DHX38, DIDO1, DIPK1C, DIRAS1, DLC1, DLGAP4, DLL4, DLX1, DNAH17, DNAJC15, DNER, DOCK5, DPP6, DPYSL4, DRAXIN, DSP, DUOX1, EBF3, ECE1, EFL1, ELFN2, ENG, EPHA2, EPHA8, EPHB1, EPHB2, EPS8, ERAP1, ERG, ESPN, ESRRB, EVPL, EXTL2, EXTL3, F2R, FAM20A, FBXO10, FBXO41, FCHSD1, FCHSD2, FFAR1, FFAR2, FGFR2, FHOD3, FIBCD1, FKBP6, FN1, FOCAD, FOXA3, FOXM1, FRMD3, FSCN1, FYCO1, GALP, GATA4, GBX1, GCM2, GDF6, GGT5, GLIS3, GLRA1, GNAO1, GNAS, GPA33, GPC5, GPM6A, GPR162, GPRIN2, GRHL2, GRIA1, GRIK3, GRIN2A, GRIP1, GRIPAP1, GSDMA, GSE1, GTF2I, GTF2IRD2, GUSB, GYS1, HDAC5, HEYL, HIF3A, HKDC1, HLX, HNRNPM, HOXA3, HOXC12, HPS6, IGFBP3, IGSF9B, IKZF4, IL11, IL17RC, IMMP2L, IRF5, IRF6, IRX4, ITGA2B, ITGA9, ITGB4, ITPRIP, JPH3, KANK2, KCNA3, KCP, KDM6B, KHDRBS2, KIF13A, KIF2B, KIF5C, KL, KLC1, KLF4, KLHDC7A, KLHDC8B, KLHL26, KLK5, KRT79, LAMB2, LAMB3, LHPP, LHX4, LIM2, LIMD2, LLGL2, LMLN, LMNA, LMO2, LOXHD1, LRFN2, LRP1, LRRC3B, LRRFIP1, LRRN3, LTBR, LZTS2, MACROD2, MAGEL2, MAMSTR, MAN2A2, MAP1B, MAP3K1, MAP3K6, MAP3K9, MAPK9, MAPRE2, MAPT, MBP, MCU, ME3, METRNL, MFHAS1, MGAT3, MISP, MMP15, MSH4, MSI2, MT3, MTCL1, MTSS2, MYBPC3, MYH3, MYLK2, MYO18A, MYOD1, MYOF, NACAD, NAIF1, NAV2, NCK2, NCOR2, NELL1, NFATC2, NFATC4, NFIX, NGFR, NHSL1, NIPAL3, NLK, NOD2, NOTCH3, NPAS1, NPFFR1, NPHP4, NPR1, NR4A1, NRAP, NRG2, NSF, NTNG2, NUAK2, NUB1, NUDT12, NWD1, OBSCN, ODAD1, OPCML, OSBPL3, OTOP2, P2RX4, PADI4, PALM, PAPPA2, PAX2, PCDH15, PCDHGA1, PCDHGA2, PCDHGA3, PCDHGA4, PCDHGA5, PCDHGA6, PCDHGA7, PCDHGB1, PCDHGB2, PDE1C, PDE5A, PDGFRB, PDIA5, PDLIM1, PEBP4, PGM5, PHACTR1, PHC2, PI16, PIEZO1, PIK3R5, PKHD1, PLA2G3, PLAGL1, PLCD3, PLCH2, PLCL1, PLD2, PLEKHG2, PLEKHG4, PLEKHH3, PLEKHM2, PLPPR3, PLPPR4, PNOC, PODN, PODXL2, POPDC2, POR, POU6F1, PPARD, PPM1H, PPP1R13L, PPP2R5D, PREX1, PRKN, PRMT3, PRPSAP2, PRR5, PRRT1, PSKH1, PTBP1, PTK7, PTPDC1, PTPN20, RAB11FIP3, RAPGEF3, RAPGEF4, RASGEF1C, RASL10B, RASSF3, RBMS1, REM1, RGMB, RHOJ, RIMBP2, RNF157, RNF208, ROBO3, RP1L1, RPH3A, RPL39L, RPS6KL1, RTN2, RUNX3, RUSC2, RXFP2, RYR1, SARM1, SART1, SCAP, SCLY, SCN5A, SDK2, SEMA5B, SENP7, SETD1B, SEZ6L, SGCA, SGMS1, SH2D4A, SH3BP4, SHANK2, SHROOM3, SIGLEC15, SLC12A9, SLC25A21, SLC25A25, SLC25A51, SLC26A11, SLC38A9, SLC39A13, SLC44A3, SLC45A1, SLC4A3, SLC66A2, SLIT1, SLIT3, SLITRK1, SMAD6, SMARCA2, SNX32, SNX8, SOAT2, SOCS5, SOX2, SP7, SPATC1L, SPEG, SPOCK1, SPRED2, SREBF2, SSC4D, STC2, STON2, STOX2, STRA6, SULF2, SULT2B1, SYDE2, SYN1, SYNE1, SYNE2, SYNPO, SYNPO2, TAF1D, TAFA1, TAFA5, TAP1, TARS1, TBC1D17, TBC1D30, TBX2, TBX21, TBXT, TCP11, TEKT2, TFEB, THBS1, THSD1, TJP3, TKTL2, TLCD3B, TMEM114, TMEM233, TMEM26, TMEM51, TMEM74B, TNFRSF13B, TNFRSF9, TNNC2, TNRC18, TOX2, TPP2, TRAPPC9, TRIM46, TRIM47, TRIOBP, TRPC5, TRPM4, TRPV4, TSKS, TTBK1, UBASH3B, UNC45B, UNC5B, UNK, USH1G, USP30, USP46, USP48, VAX1, VEGFA, VRTN, VSX2, WBP1L, WDR70, WDR81, WDR90, WIPF1, WNK4, WNT9B, XYLT1, YWHAG, ZBTB4, ZBTB44, ZBTB7C, ZC2HC1C

Column: mmc8.xlsx-Dataset_B-Gene_Symbol
Genes (13): CLDN7, GJB1, ID3, IRF2BP1, JUNB, MAZ, MGAT4B, PCBP1, SERBP1, SLC40A1, STARD10, THRA, TRIM27
